Gene lists read by software from the paper's tables and supplementary files (Rummagene). Names were converted to human gene symbols, whatever the organism studied; row order is not kept.

Genes (12): ACTG1 ACTN4 ANXA2 ATRN C6orf58 CBR1 MIF MYH9 MYL6 NPM1 PLEC PPIA
Column: 42003_2025_8688_MOESM3_ESM.xlsx-Normalized_LFQ_values-Protein_name

Genes (143): ABL1 ACTB ACTN1 ADAM12 AJUBA AKT1 ARF1 ARHGAP24 ARHGAP26 ARHGAP32 ARHGAP35 ARHGAP5 ARPC2 ASAP1 ASAP2 BCAR1 BCAR3 CALR CAV1 CBL CD47 CEACAM1 CFL1 CRK CRKL CSK CSRP1 CTTN DNM2 DOCK1 ELMO1 ENAH ENG FBLIM1 FERMT1 FERMT2 FHL2 FLNA FYN GAB1 GRB2 GRB7 HRAS HSPA2 HSPB1 ILK ILKAP INPP5D INPPL1 INSR IRS1 ITGA5 ITGB1 ITGB3BP KCNH2 KEAP1 KTN1 LASP1 LAYN LIMK1 LPP LPXN LRP1 LYN MAPK1 MAPK8 MAPK8IP3 MARCKS NCK2 NEDD9 NEXN NF2 NUDT16L1 OSTF1 PABPC1 PAK1 PALLD PARVA PARVB PDPK1 PFN1 PIK3CA PIP5K1C PKD1 PLAUR PLCG1 PLD1 PLEC PPFIA1 PPP2CA PRKACA PRKCA PTEN PTK2 PTK2B PTPN1 PTPN11 PTPN12 PTPN2 PTPN6 PTPRA PTPRF PTPRH PTPRO PXN RAC1 RACK1 RAPGEF1 RASA1 RAVER1 RHOA ROCK1 SDC4 SDCBP SH3KBP1 SHC1 SIRPA SLC9A1 SMPX SORBS1 SORBS2 SORBS3 SOS1 SRC STAT3 SYK SYNM TES TESK1 TGFB1I1 THY1 TIAM1 TLN1 TNS1 TRIO TRIP6 TRPM7 TSPAN1 TUBA1B VASP VCL VIM ZYX
Column: 42003_2025_8688_MOESM4_ESM.xlsx-Hemidesmosomes-Zaidel-Bar_R_et_al_Nat_Cell_Biol_2007

Genes (445): AARS1 ABCF1 ACACA ACAT1 ACLY ACO2 ACOT13 ACTN4 ACTR3 AFDN AGFG1 AHNAK AIMP2 AKR1C1 ALDH1B1 ALDOA ALYREF ANP32B ANXA1 ANXA2 AP2A1 AP2A2 AP2B1 AP2M1 AP2S1 ARAP1 ARF1 ARF6 ARHGEF1 ARPC3 ARPC4 ASNS ATP5F1A ATP5F1B ATP5F1C ATP5PO ATP6V1B2 BAG2 BAG6 BMP2K BROX BYSL BZW2 C1QBP CACYBP CAND1 CAP1 CAPZA1 CAPZB CCT2 CCT4 CCT5 CELF2 CFL1 CHD4 CKAP5 CLIC2 CLIC5 CLNS1A CLTB CLTC CNBP CNN2 CNOT1 COMT COPB1 COPE COPG1 CORO1C CPNE1 CPSF6 CSNK1A1 CSNK2A1 DAB2 DBN1 DDX1 DDX18 DDX6 DHX15 DHX30 DIAPH1 DIMT1 DLD DNAJB1 DYNC1H1 ECPAS EEF1B2 EEF2 EFTUD2 EIF2S3 EIF3B EIF3F EIF3K EIF4A1 EIF5 EIF5B EIF6 ELAVL1 EMD EMG1 ENO1 EPB41 EPN1 EPS15 ERLIN2 ESYT1 ESYT2 EZR FARSB FAU FDFT1 FEN1 FERMT3 FKBP4 FLNA FLNB FLOT1 FLOT2 FSCN1 FUS G6PD GALE GAR1 GART GDI2 GLRX3 GLUD1 GMPS GNAI3 GNB1 GSTK1 GSTO1 GSTP1 GTPBP4 H1-5 H2AC1 H2AZ2 H2BC11 H2BC12 HADHA HDAC1 HMGA1 HMGB1 HMGB2 HNRNPDL HNRNPF HNRNPH2 HNRNPK HSPA5 HSPE1 HSPG2 IDI1 IGF2BP3 IGF2R ILF2 ILF3 ILK IMMT IMPDH2 IPO4 IPO5 IQGAP1 ITGA4 ITGA5 ITGAV ITGB1 KANK2 KARS1 KIDINS220 KPNA2 KPNB1 KRT1 KRT10 KRT18 KRT2 KRT31 KRT5 KRT81 LASP1 LCP1 LDHA LDHB LGALS1 LRBA LRRC59 LSM12 LYPLA2 MACF1 MAP4 MAPRE1 MCM2 MCM3 MCM4 MCM6 MDH2 MDN1 MPP1 MRPL13 MRPL43 MRPS23 MRPS28 MRPS34 MRTO4 MSI2 MSN MT-CO2 MYH10 MYH9 MYL4 MYL6 NAA15 NACA NAPA NAPG NARS1 NAT10 NCBP1 NDUFA2 NDUFA5 NDUFA9 NDUFS1 NDUFS3 NDUFV2 NECAP2 NHP2 NOP58 NPM1 NUCLEOLIN NUP155 NUP188 NUP205 NUP210 OLA1 PA2G4 PAFAH1B2 PAFAH1B3 PAICS PCNA PDAP1 PDCD10 PDCD5 PDCD6 PDHB PDIA6 PDLIM5 PELP1 PFKL PFKP PGAM5 PGK1 PHB1 PHGDH PI4KA PICALM PKM POLR1C POLR2C PPID PPIH PPP1CA PPP2CA PPP2R1A PRDX1 PRDX3 PRDX6 PRKCB PRMT1 PRMT5 PRPF19 PRPF4 PRPS2 PSMA2 PSMA3 PSMA5 PSMA6 PSMB1 PSMB2 PSMB3 PSMB5 PSMB6 PSMC6 PSMD11 PSMD13 PSMD3 PSMD5 PSME3 PSMG1 PSMG2 PTGES3 PTPN11 PUF60 PYCR2 QKI RAB10 RAB11A RAB35 RAB5C RAB7A RAC1 RAE1 RALY RAP1B RAP2B RBBP4 RCC1 RCC2 RNH1 RPA1 RPA2 RPL10A RPL12 RPL13A RPL14 RPL15 RPL17 RPL18 RPL24 RPL27A RPL28 RPL29 RPL31 RPL35 RPL36 RPL38 RPL4 RPL5 RPL6 RPL7 RPL8 RPLP2 RPN1 RPS10 RPS15 RPS16 RPS17 RPS19 RPS2 RPS23 RPS24 RPS25 RPS7 RPS8 RSU1 RTCB RTRAF RUVBL2 SAR1A SCRIB SEC22B SEC23B SEC24C SEC31A SEC61B SEPTIN11 SEPTIN9 SET SF1 SF3A3 SF3B1 SF3B6 SIPA1 SLC25A1 SLC2A1 SMAP2 SMCHD1 SNAP23 SNAP29 SND1 SNRNP70 SNRPA SNRPA1 SNRPB SNRPD3 SNRPE SNU13 SPTBN1 SRI SRM SRP14 SRSF1 SRSF3 SRSF9 SSB SSBP1 SSRP1 ST13 STAT5B STIP1 STOM STON2 STRAP STX4 STXBP3 SUB1 SUPT5H SYNCRIP TALDO1 TARS1 TFAM TFRC TGM2 THOC2 TIA1 TK1 TKT TLN1 TOP1 TPM3 TPR TRAP1 TRAPPC3 TRIM28 TTC9C TTLL12 TUBB4B TUBB6 TYMS U2AF1 UBE2L3 UBE2M UBE2N UBR4 USP15 USP39 VAPA VASP VCL VDAC1 VPS26A VPS28 VPS35 XPO1 XRCC5 XRCC6 YBX1 YES1 YTHDF2 YWHAB YWHAE YWHAG YWHAH YWHAQ YWHAZ ZW10 ZYX
Column: 42003_2025_8688_MOESM4_ESM.xlsx-Hemidesmosomes-Winograd-Katz_S_E_et_al_Nat_Rev_Mol_Cell_Biol_2014

Genes (1924): AACS AAK1 AAMP AARS1 AATF ABCE1 ABCF1 ABCF2 ABCF3 ABI1 ABLIM1 ACACA ACADVL ACIN1 ACLY ACO2 ACOT7 ACSL4 ACTB ACTBL2 ACTG1 ACTL6A ACTN1 ACTN4 ACTR10 ACTR1A ACTR1B ACTR2 ACTR3 ADAM10 ADAMTS1 ADD1 ADD3 ADH5 ADSL ADSS2 AEBP1 AEN AFAP1 AFAP1L2 AFDN AFG2A AGAP3 AGFG1 AGFG2 AGPS AHCY AHNAK AHNAK2 AHSA1 AIF1L AIMP1 AIMP2 AIP AK1 AK2 AKAP12 AKAP8 ALAD ALB ALCAM ALDH18A1 ALDH2 AMPD2 ANAPC1 ANAPC4 ANAPC5 ANAPC7 ANGPTL2 ANKFY1 ANKRD17 ANKRD28 ANLN ANP32A ANP32B ANP32E ANXA1 ANXA11 ANXA2 ANXA3 ANXA4 ANXA5 ANXA6 ANXA7 AP1B1 AP1G1 AP2A1 AP2A2 AP2B1 AP2M1 AP2S1 AP3B1 AP3M1 AP3S1 APEX1 APLP2 APP APRT AQP1 ARCN1 ARF4 ARF5 ARF6 ARFGAP2 ARFIP1 ARHGAP1 ARHGAP18 ARHGAP31 ARHGDIA ARHGEF1 ARHGEF2 ARHGEF7 ARIH1 ARL1 ARL2 ARL3 ARMC8 ARPC1A ARPC1B ARPC2 ARPC3 ARPC4 ARPC5 ARPC5L ASAP1 ASF1B ASNS ATAD1 ATG3 ATG7 ATIC ATP1A1 ATP1B3 ATP2A2 ATP5F1A ATP5F1B ATP5F1C ATP5F1D ATP5ME ATP5MF ATP5PB ATP5PD ATP5PO ATP6V0D1 ATP6V1A ATP6V1C1 ATP6V1E1 ATXN10 ATXN2 ATXN2L AURKA AURKB BAG1 BAG2 BAG3 BAG6 BAIAP2 BAK1 BANF1 BASP1 BAX BAZ1B BCAP31 BCAR1 BCAS2 BCAT1 BCCIP BCL10 BCLAF1 BGN BIN1 BIRC6 BLVRA BMP1 BMP2K BOP1 BRCC3 BRD2 BRIX1 BSG BTF3L4 BUB3 BUD23 BUD31 BYSL BZW1 BZW2 C12orf57 C1QBP C6 CAB39 CACYBP CAD CALD1 CALR CALU CAMK2D CAMK2G CAND1 CAND2 CANX CAP1 CAPG CAPN1 CAPN2 CAPRIN1 CAPZA1 CAPZA2 CAPZB CARM1 CARS1 CASK CASP3 CAST CAV1 CAVIN1 CBFB CBX3 CBX5 CC2D1A CC2D1B CCAR1 CCDC102A CCDC124 CCDC137 CCDC22 CCDC86 CCN1 CCN2 CCNK CCT2 CCT3 CCT4 CCT5 CCT6A CCT7 CCT8 CD109 CD151 CD2AP CD44 CDC16 CDC23 CDC37 CDC40 CDC42 CDC42BPA CDC42BPB CDC42EP1 CDC5L CDC73 CDH11 CDK1 CDK11B CDK4 CDK5 CDK9 CDKN2A CDV3 CELF1 CEP350 CEP55 CFAP20 CFDP1 CFL1 CFL2 CGGBP1 CHAF1B CHCHD3 CHD4 CHMP2A CHMP2B CHMP4B CHMP5 CHMP6 CHORDC1 CHRAC1 CIAO1 CIAO2A CIAO2B CIAPIN1 CIRBP CKAP4 CKAP5 CLASP1 CLIC1 CLIC4 CLINT1 CLIP2 CLNS1A CLTA CLTB CLTC CMPK1 CNBP CNN1 CNN2 CNN3 CNOT1 CNOT12 CNOT3 CNOT7 CNOT8 CNOT9 CNPY2 CNPY4 COBLL1 COL11A1 COL12A1 COL18A1 COL1A1 COL1A2 COL3A1 COL5A1 COL5A2 COL6A1 COL6A2 COL6A3 COLGALT1 COMMD3 COPA COPB1 COPB2 COPE COPG1 COPS3 COPS4 COPS5 COPS6 COPS7A COPS7B COPS8 COPZ1 CORO1B CORO1C COTL1 COX4I1 COX5A COXFA4 CPNE1 CPNE3 CPSF1 CPSF3 CPSF6 CRABP1 CRIP2 CRK CRKL CRLF1 CRNKL1 CRTAP CRYAB CS CSDE1 CSE1L CSK CSNK1A1 CSNK2A1 CSNK2A2 CSNK2B CSRP1 CSRP2 CSTB CTNNA1 CTNNA2 CTNNAL1 CTNNB1 CTNNBL1 CTNND1 CTPS1 CTPS2 CTTN CTTNBP2NL CUL1 CUL3 CUL4B CUL7 CWC15 CXCL12 CYB5R3 CYC1 CYCS CYFIP1 CYRIB DAB2 DAD1 DAG1 DAPK3 DARS1 DAZAP1 DBN1 DBNL DBR1 DCLK1 DCTN1 DCTN2 DCTN3 DCTN4 DCTN5 DCUN1D5 DDAH1 DDAH2 DDB1 DDOST DDX1 DDX17 DDX18 DDX20 DDX21 DDX27 DDX39A DDX3Y DDX41 DDX42 DDX47 DDX49 DDX5 DDX51 DDX52 DDX54 DDX55 DDX56 DDX6 DEK DERA DES DHFR DHX15 DHX36 DHX37 DHX38 DHX9 DIMT1 DIP2B DIS3 DKC1 DLAT DLG1 DLGAP5 DMD DNAAF10 DNAAF5 DNAJA1 DNAJA2 DNAJA4 DNAJB1 DNAJB11 DNAJB4 DNAJC2 DNAJC21 DNAJC7 DNAJC8 DNAJC9 DNM1L DNM2 DNMT1 DNPEP DOCK7 DPY30 DPYSL2 DPYSL3 DRAP1 DRG1 DRG2 DSP DST DSTN DTNB DTYMK DUSP3 DUT DYNC1H1 DYNC1I2 DYNC1LI1 DYNC1LI2 DYNLL1 DYNLRB1 EBNA1BP2 ECD EDC3 EDC4 EDF1 EEF1A1 EEF1B2 EEF1D EEF1E1 EEF1G EEF2 EEFSEC EFTUD2 EGFR EHD1 EHD2 EHD4 EIF1AD EIF1AX EIF2A EIF2B1 EIF2B2 EIF2B3 EIF2B4 EIF2S1 EIF2S2 EIF3A EIF3B EIF3C EIF3D EIF3E EIF3F EIF3G EIF3H EIF3I EIF3J EIF3K EIF3L EIF3M EIF4A1 EIF4A3 EIF4B EIF4E EIF4E2 EIF4G1 EIF4G2 EIF4H EIF5 EIF5A EIF5B EIF6 ELAVL1 ELOB ELOC ELP1 ELP2 ELP3 ELP4 EMC2 EMC8 EMD EMG1 EMILIN1 EML4 ENAH ENO1 ENY2 EPHA2 EPN2 EPRS1 EPS15 EPS15L1 EPS8 ERBIN ERC1 ERCC6L ERH ERLIN2 ERP29 ESD ESYT1 ETF1 ETFB EVL EWSR1 EXOC2 EXOC4 EXOC5 EXOSC1 EXOSC2 EXOSC3 EXOSC4 EXOSC5 EXOSC6 EXOSC7 EXOSC8 EXOSC9 EZR FABP5 FAF1 FAM111A FAM120A FAM32A FARP1 FARP2 FARSA FARSB FASN FBL FBLIM1 FBLN2 FBXW8 FCHO2 FDPS FEN1 FERMT2 FGF7 FGFR1 FGG FHL2 FHL3 FHOD1 FILIP1L FIP1L1 FIS1 FKBP10 FKBP1A FKBP2 FKBP3 FKBP4 FKBP9 FLII FLNA FLNB FLNC FLOT1 FLOT2 FMN1 FMNL3 FMR1 FRG1 FSCN1 FTO FTSJ1 FTSJ3 FUBP1 FUBP3 FUS FXR1 FXR2 G3BP1 G3BP2 GALK1 GANAB GAPVD1 GAR1 GART GAS1 GATAD2A GCC2 GDI2 GEMIN4 GEMIN5 GET3 GET4 GFPT1 GINS2 GINS4 GIT2 GLG1 GLIPR2 GLO1 GLOD4 GLRX3 GLS2 GLUD1 GLYR1 GMFB GMPS GNAI2 GNAI3 GNAS GNB1 GNB2 GNL1 GNL2 GNL3 GOLGA7 GOT2 GPC1 GPC4 GPC6 GPD2 GPRC5A GPS1 GPX4 GRB10 GRB2 GRPEL1 GRWD1 GSK3B GSN GSR GSTM5 GTF2B GTF2E2 GTF2F1 GTF2F2 GTF2I GTPBP1 GTPBP4 GULP1 H1-0 H1-1 H1-10 H1-2 H1-4 H1-5 HARS1 HAT1 HAUS1 HAUS3 HAUS5 HAUS6 HBS1L HDAC1 HDAC6 HDGF HDGFL2 HDLBP HEATR3 HECTD1 HELLS HEXIM1 HGH1 HGS HINT1 HIP1 HIP1R HK1 HMBS HMGA2 HMGB1 HMGB2 HMGB3 HMGCS1 HMGN2 HMMR HNRNPA0 HNRNPA1 HNRNPA2B1 HNRNPA3 HNRNPAB HNRNPC HNRNPD HNRNPDL HNRNPF HNRNPH1 HNRNPH2 HNRNPK HNRNPLL HNRNPM HNRNPR HNRNPU HNRNPUL2 HOOK3 HP HP1BP3 HPCAL1 HPRT1 HSD17B10 HSD17B12 HSP90AA1 HSP90AB1 HSP90B1 HSPA14 HSPA4 HSPA5 HSPA8 HSPA9 HSPB1 HSPD1 HSPG2 HSPH1 HTRA1 HUWE1 HYOU1 IARS1 IDE IDH2 IDH3A IDI1 IFI35 IFITM2 IFITM3 IFRD2 IFT20 IFT22 IFT25 IGF2 IGF2BP2 IGF2BP3 IGFBP7 IK IKBIP ILF2 ILF3 ILK IMMT IMPA1 IMPDH2 INTS1 IPO11 IPO4 IPO5 IPO7 IPO9 IQGAP1 IQGAP3 IRF2BP2 ISYNA1 ITGA3 ITGA5 ITGAV ITGB1 ITGB5 ITPA ITSN1 ITSN2 JAK1 JMJD6 JUP KANK2 KARS1 KCMF1 KCTD10 KCTD17 KCTD5 KDM2A KEAP1 KHDRBS1 KHSRP KIF11 KIF15 KIF2A KIF2C KIF3A KIF5B KIFC1 KIN KLC1 KLHL22 KNTC1 KPNA2 KPNA3 KPNA4 KPNA6 KPNB1 KRR1 KTN1 LAMA5 LAMC1 LAMTOR3 LAP3 LARP1 LARP4 LARS1 LASP1 LBR LDHA LDHB LDLR LGALS1 LGALS3 LGALS9 LIG1 LIMA1 LIMD1 LIMS1 LIN7C LLPH LMNA LMNB1 LMNB2 LOX LOXL1 LOXL2 LPP LRCH2 LRP1 LRP1B LRPPRC LRRC40 LRRC47 LRRC59 LRRFIP1 LRRFIP2 LSG1 LSM1 LSM12 LSM14A LSM14B LSM2 LSM3 LSM7 LTBP1 LTV1 LUC7L LUC7L2 LUZP1 LY75 LYAR MACROH2A1 MAK16 MAP1A MAP2K1 MAP2K2 MAP2K3 MAP2K4 MAPK1 MAPK15 MAPRE1 MARCKS MARCKSL1 MAT2A MAT2B MATR3 MBD3 MCAM MCC MCM2 MCM3 MCM4 MCM5 MCM6 MCM7 MCRIP1 MDH1 MDH2 ME1 MED17 MED21 MELK MEMO1 METAP1 METAP2 METTL16 MFGE8 MGP MICAL1 MICALL2 MIF MMGT1 MMP2 MMRN1 MMS19 MOB4 MOCS3 MORF4L1 MORF4L2 MOV10 MPHOSPH10 MPP1 MPRIP MROH2B MRPL12 MRPL46 MRPS17 MRTO4 MSH2 MSH6 MSN MSRB3 MT-CO2 MTA1 MTA2 MTAP MTDH MTHFD1 MTMR2 MTOR MTREX MVP MYADM MYBBP1A MYCBP MYEF2 MYG1 MYH10 MYH11 MYH14 MYH9 MYL12B MYL6B MYL9 MYO18A MYO1B MYO1C MYO1E MYO5A MYOF NAA15 NAA20 NAA25 NAA38 NAA40 NAA50 NAB2 NACA NAP1L1 NAP1L4 NAPA NARS1 NASP NAT10 NCAM1 NCAPD2 NCAPG NCAPH NCBP1 NCBP2 NCK1 NCKAP1 NCS1 NDRG1 NDRG3 NDUFA13 NDUFA8 NDUFB4 NDUFB5 NDUFS1 NDUFS3 NECAP2 NEDD1 NEDD4 NEDD4L NEK7 NELFB NEMF NES NF1 NGDN NHP2 NIBAN2 NID1 NIFK NIP7 NISCH NLN NME1 NME2 NMT1 NOB1 NOC3L NOC4L NOL10 NOL12 NONO NOP10 NOP16 NOP2 NOP53 NOP56 NOP58 NOTCH2 NPLOC4 NPM1 NPM3 NPR3 NRBP1 NRDC NRP1 NSA2 NSF NSFL1C NSUN2 NSUN5 NT5C NT5C2 NTMT1 NTN1 NUB1 NUCLEOLIN NUDC NUDCD1 NUDCD2 NUDCD3 NUDT21 NUF2 NUMA1 NUMB NUP107 NUP133 NUP155 NUP160 NUP205 NUP35 NUP43 NUP50 NUP62 NUP85 NUP93 NUP98 NUTF2 NXF1 NXN NXT1 OAT OGFR OLA1 OSBP OSBPL11 OSTF1 OTUB1 OTUD4 P4HA2 P4HB PA2G4 PABPC1 PABPN1 PACSIN2 PAF1 PAFAH1B1 PAFAH1B2 PAICS PAK1IP1 PAK2 PALLD PALM2AKAP2 PARK7 PARP1 PARP12 PARP2 PARVA PARVB PAWR PBK PCBP1 PCBP2 PCK2 PCMT1 PCNA PCNP PCOLCE PDAP1 PDCD10 PDCD11 PDCD5 PDCD6 PDCD6IP PDCL3 PDHB PDIA3 PDIA4 PDIA6 PDLIM1 PDLIM2 PDLIM4 PDLIM5 PDLIM7 PDS5A PDS5B PDXDC1 PEBP1 PEF1 PELO PELP1 PES1 PFAS PFDN1 PFDN2 PFDN4 PFDN5 PFDN6 PFKL PFKM PFN1 PGAM1 PGAM5 PGD PGK1 PGLS PGRMC2 PHAX PHB2 PHF5A PHGDH PHLDA3 PHLDB1 PHLDB2 PIH1D1 PIN1 PIN4 PIP4K2C PITPNB PKM PKN2 PKP4 PLAA PLAT PLAU PLCB3 PLEC PLEKHF1 PLEKHH2 PLEKHO2 PLIN3 PLK1 PLOD1 PLOD2 PLOD3 PLPBP PLRG1 PLS3 PLSCR1 PLSCR3 PLXNB2 PNN PNO1 POLA2 POLD2 POLDIP3 POLE3 POLR1C POLR1D POLR2A POLR2B POLR2C POLR2D POLR2E POLR2H POLR2I POLR2J POLR2L POP1 POR POSTN PPA1 PPAN PPAT PPFIA1 PPFIBP1 PPIA PPIB PPIC PPID PPIL1 PPIL3 PPM1G PPME1 PPP1CA PPP1CB PPP1CC PPP1R12A PPP1R9B PPP2R1A PPP2R1B PPP2R2A PPP2R5D PPP2R5E PPP3R1 PPP4C PPP4R1 PPP4R2 PPP6C PPP6R1 PPP6R3 PRC1 PRDX1 PRDX2 PRDX4 PRDX5 PRDX6 PREP PRIM1 PRIM2 PRKAA1 PRKACA PRKAG1 PRKAR1A PRKAR2A PRKAR2B PRKCI PRKCSH PRKRA PRMT1 PRMT3 PRMT5 PRNP PRPF19 PRPF31 PRPF4 PRPF40A PRPF8 PRPSAP1 PRRC2C PRRX1 PRSS23 PSAT1 PSIP1 PSMA1 PSMA2 PSMA3 PSMA4 PSMA5 PSMA6 PSMA7 PSMB1 PSMB2 PSMB3 PSMB4 PSMB5 PSMB6 PSMB7 PSMC1 PSMC2 PSMC3 PSMC4 PSMC5 PSMC6 PSMD1 PSMD11 PSMD12 PSMD13 PSMD14 PSMD2 PSMD3 PSMD4 PSMD5 PSMD6 PSMD7 PSMD8 PSMD9 PSME1 PSME2 PSME3 PSMG1 PSMG3 PSPC1 PSPH PTBP1 PTGES3 PTK2 PTK7 PTMA PTMS PTPA PTPN11 PTPN12 PTPN2 PTPN23 PTRH2 PTX3 PUF60 PURA PURB PUS1 PUS7 PWP1 PXDN PXK PXN PYCR3 PYGB PYM1 PZP RAB10 RAB14 RAB18 RAB1B RAB21 RAB23 RAB2A RAB34 RAB35 RAB5A RAB5C RAB8B RABEP2 RABGAP1 RACK1 RAI14 RALBP1 RALY RAN RANBP1 RANBP2 RANBP3 RANGAP1 RAP1B RAP1GDS1 RAP2C RARS1 RASA3 RASAL2 RAVER1 RBBP4 RBBP7 RBM12 RBM14 RBM15 RBM19 RBM25 RBM28 RBM3 RBM39 RBM8A RBMS2 RBMX RBP1 RBX1 RCC1 RCC2 RDX RELA REPS1 REXO4 RFC2 RFC3 RFC4 RFC5 RHEB RHOA RHOC RHOG RIDA RIOK2 RIPK3 RNF213 RNH1 RNMT RO60 ROCK2 RPA1 RPA2 RPA3 RPAP3 RPF1 RPF2 RPL10A RPL11 RPL12 RPL13 RPL13A RPL14 RPL15 RPL17 RPL18 RPL18A RPL19 RPL21 RPL22 RPL22L1 RPL23 RPL23A RPL24 RPL26 RPL27 RPL27A RPL28 RPL29 RPL3 RPL31 RPL32 RPL34 RPL35 RPL35A RPL36 RPL36A RPL37A RPL38 RPL4 RPL5 RPL6 RPL7 RPL7A RPL7L1 RPL8 RPL9 RPLP1 RPLP2 RPN1 RPN2 RPP14 RPP30 RPRD1B RPS10 RPS11 RPS12 RPS13 RPS14 RPS15A RPS16 RPS17 RPS19 RPS19BP1 RPS2 RPS20 RPS21 RPS23 RPS24 RPS25 RPS26 RPS27 RPS27A RPS27L RPS28 RPS3 RPS3A RPS5 RPS6 RPS6KA4 RPS7 RPS8 RPS9 RPSA RRAD RRAS2 RRBP1 RRM1 RRM2 RRP1 RRP12 RRP8 RRP9 RRS1 RSL1D1 RSU1 RTCA RTF1 RTN3 RTN4 RUVBL1 RUVBL2 RWDD1 RWDD4 S100A10 S100A11 S100A16 S100A4 S100A6 SAAL1 SACK1D SACS SAE1 SAFB2 SAMHD1 SAP18 SAP30BP SAR1A SARNP SART1 SART3 SBDS SCFD1 SCRIB SCYL1 SDAD1 SDC2 SDC4 SDCBP SDHA SEC11A SEC13 SEC22B SEC23A SEC23B SEC23IP SEC24B SEC24C SEC24D SEC31A SEC61B SEMA3A SEMA3D SEPTIN10 SEPTIN11 SEPTIN5 SEPTIN7 SEPTIN8 SEPTIN9 SERBP1 SERPINC1 SERPINE1 SERPINH1 SET SF1 SF3A1 SF3A2 SF3A3 SF3B1 SF3B2 SF3B3 SF3B5 SFN SFPQ SFRP1 SGTA SH3BGRL SH3BP1 SH3GL1 SH3GLB1 SH3GLB2 SH3KBP1 SH3PXD2B SHMT1 SHMT2 SHOC2 SIPA1 SKIC8 SKP1 SLAIN2 SLC16A1 SLC1A5 SLC25A3 SLC25A4 SLC25A5 SLC3A2 SLC7A5 SLIT2 SLK SMAP1 SMARCA5 SMARCB1 SMARCE1 SMC1A SMC2 SMC3 SMC4 SMTN SMYD5 SNAP47 SNAPIN SND1 SNIP1 SNRNP200 SNRNP40 SNRNP70 SNRPA SNRPA1 SNRPB2 SNRPC SNRPD1 SNRPD2 SNRPD3 SNRPE SNRPF SNRPG SNTB2 SNU13 SNW1 SNX1 SNX12 SNX18 SNX2 SNX3 SNX4 SNX5 SNX7 SNX9 SOD1 SORBS1 SORBS3 SORCS2 SPAG9 SPARC SPATS2 SPC24 SPC25 SPECC1 SPECC1L SPIN1 SRC SRM SRP14 SRP19 SRP68 SRP72 SRP9 SRPK1 SRPRB SRRT SRSF1 SRSF2 SRSF5 SRSF6 SRSF7 SRSF9 SSB SSBP1 SSR1 SSR4 SSRP1 SSU72 ST13 STAM STAT3 STAU1 STIP1 STK24 STK3 STK39 STON1 STRAP STRN STRN3 STT3A STUB1 STX12 STXBP1 SUB1 SUGT1 SUMO1 SUPT16H SUPT5H SUPT6H SURF2 SURF6 SYNCRIP SYNE2 TAF15 TAGLN TAGLN2 TANC1 TAOK1 TARDBP TARS1 TBC1D1 TBC1D15 TBCA TBCB TCEA1 TCERG1 TCF25 TCP1 TELO2 TES TFG TFRC TGFB1I1 TGFBI TGM2 THBS2 THOP1 THRAP3 THYN1 TIMP2 TIMP3 TINAGL1 TJP1 TJP2 TK1 TKT TLN1 TLN2 TMED10 TMED9 TMEM119 TMOD3 TMPO TMX1 TNC TNPO1 TNPO3 TNS1 TNS2 TNS3 TOE1 TOLLIP TOM1L2 TOMM22 TOMM34 TOMM70 TOP1 TOP2A TOP2B TPD52L2 TPI1 TPM2 TPM4 TPP2 TPR TPT1 TPX2 TRA2A TRA2B TRADD TRAP1 TRAPPC3 TRAPPC5 TRAPPC6B TRIM25 TRIM28 TRIM3 TRIM32 TRIM56 TRIO TRIOBP TRIP10 TRIP6 TRMT1 TRMT112 TRMT2A TSG101 TSLIG3B TSN TSPAN14 TSR1 TTC9C TTLL12 TTN TUBA1C TUBA4A TUBB TUBB2A TUBB2B TUBB3 TUBB6 TUBGCP2 TUBGCP3 TUBGCP4 TUFM TWF1 TWF2 TXLNA TXN TXNDC5 TXNL1 TXNRD1 TYMS U2AF1 U2AF2 UACA UBA1 UBA2 UBA6 UBAP2 UBAP2L UBE2C UBE2H UBE2I UBE2K UBE2L3 UBE2M UBE2N UBE2O UBE2R2 UBE2S UBE2Z UBE3C UBL4A UBQLN2 UBR4 UBTF UBXN1 UCHL5 UFD1 UGDH UGGT1 UGP2 UHRF1 UMPS UNC119B UPF1 UQCRC1 UQCRC2 USO1 USP10 USP14 USP15 USP39 USP4 USP47 USP5 USP6NL USP7 USP9X UTP11 UTP14A UTP18 UTP20 UTP23 UTP3 UTP4 UTRN VAMP3 VAMP8 VAPA VARS1 VASP VAT1 VBP1 VCAN VCL VCP VDAC1 VDAC2 VDAC3 VIM VLDLR VPS25 VPS26A VPS26B VPS28 VPS29 VPS35 VPS4B VRK1 WASF2 WASL WBP11 WDR1 WDR12 WDR18 WDR43 WDR46 WDR6 WDR70 WDR77 WHR1 WNK1 XPNPEP1 XPO1 XPO5 XPOT XRN2 YARS1 YBX1 YBX3 YKT6 YTHDF2 YTHDF3 YWHAB YWHAE YWHAG YWHAH YWHAQ YWHAZ ZC3H15 ZC3HAV1 ZDBF2 ZNRD2 ZRANB1 ZRANB2 ZW10 ZWILCH ZYX
Column: 42003_2025_8688_MOESM4_ESM.xlsx-Hemidesmosomes-Schiller_H_B_et_al_EMBO_Rep_2011

Genes (230): ABI1 ABI3 ABL1 ACTB ACTN1 ADAM12 AGAP2 AJUBA AKT1 ANKRD28 ARF1 ARHGAP24 ARHGAP26 ARHGAP32 ARHGAP35 ARHGAP5 ARHGEF12 ARHGEF2 ARHGEF6 ARHGEF7 ARPC2 ASAP1 ASAP2 ASAP3 BCAR1 BCAR3 CALR CAPN1 CAPN2 CASP8 CASS4 CAV1 CBL CD151 CD47 CEACAM1 CFL1 CIB1 CIB2 CORO1B CORO2A CRK CRKL CSK CSRP1 CTTN CYTH2 DEF6 DLC1 DNM2 DOCK1 ELMO1 ENAH ENG EZR FABP3 FBLIM1 FERMT1 FERMT2 FERMT3 FHL2 FLNA FYN GAB1 GIT1 GIT2 GRB2 GRB7 HAX1 HRAS HSPA2 HSPB1 ILK ILKAP INPP5D INPPL1 INSR IRS1 ITGA1 ITGA10 ITGA11 ITGA2 ITGA3 ITGA4 ITGA5 ITGA6 ITGA7 ITGA8 ITGA9 ITGAD ITGAE ITGAL ITGAM ITGAV ITGAX ITGB1 ITGB1BP1 ITGB2 ITGB3 ITGB3BP ITGB4 ITGB5 ITGB6 ITGB7 ITGB8 KCNH2 KEAP1 KTN1 LASP1 LAYN LDB3 LIMK1 LIMS1 LIMS2 LPP LPXN LRP1 LYN MACF1 MAPK1 MAPK8 MAPK8IP3 MARCKS MMP14 MSN MYH9 MYOM1 NCK2 NDEL1 NEDD9 NEXN NF2 NISCH NRP1 NRP2 NUDT16L1 OSTF1 PABPC1 PAK1 PALLD PARVA PARVB PDE4D PDPK1 PEAK1 PFN1 PIK3CA PIP5K1C PKD1 PLAUR PLCG1 PLD1 PLEC PPFIA1 PPM1F PPM1M PPP2CA PRKACA PRKCA PRNP PTEN PTK2 PTK2B PTPN1 PTPN11 PTPN12 PTPN2 PTPN6 PTPRA PTPRF PTPRH PTPRO PVR PXN RAC1 RACK1 RAPGEF1 RASA1 RAVER1 RDX RHOA RHOU RNF185 RNF5 ROCK1 SDC4 SDCBP SH2B1 SH3KBP1 SHARPIN SHC1 SIRPA SLC16A3 SLC3A2 SLC9A1 SMPX SORBS1 SORBS2 SORBS3 SOS1 SPTLC1 SRC SRCIN1 SSH1 STARD13 STAT3 SVIL SYK SYNM TES TESK1 TGFB1I1 THY1 TIAM1 TLN1 TNS1 TNS2 TRIO TRIP6 TRPM7 TSPAN1 TUBA1B VASP VAV1 VAV2 VAV3 VCL VIM ZFYVE21 ZYX
Column: 42003_2025_8688_MOESM4_ESM.xlsx-Hemidesmosomes-Winograd-Katz_S_E_et_al_Nat_Rev_Mol_Cell_Biol_2014_1

Paper: PMC12373898 (part 1 of 3)
